Paper: PMC2992372
Gene lists read by software from the paper's tables and supplementary files (Rummagene). Names were converted to human gene symbols, whatever the organism studied; row order is not kept.

Column: z384648.nxml--Gene_symbol
Caption: **Table 2**  Top hypoxia-inducible genes in the osteoclast microarray; not HIF target genesZNF395PNCKTMEM45AVLDLRSPAG4PPP1R3CFGF11CCL20ADSSL1ENO2SULF2PSAT1PPFIA4CD300AEEF1A2ADFPPTGS2RSNL2LOC652879RNASE4TMEM71DPYSL4KISS1RBTG1PDE2ATSC22D3ACOT11LOC653853ADORA2BSORL1C1orf165ICAM5LOC146439LOC644782FCARANKZF1MGC17330FER1L4CCL28PPP1R3GFLJ40722LRRC6MUC1
Genes (36): TSC22D3, ADSS1, PTGS2, PPFIA4, SORL1, EEF1A2, PNCK, SPAG4, PSAT1, ADORA2B, CLIP4, CD300A, ACOT11, TMEM45A, FGF11, DNAAF11, PLIN2, RNASE4, BEND5, ICAM5, VLDLR, CCL20, CCL28, MUC1, SULF2, PDE2A, BTG1, PPP1R3G, ZNF395, KISS1R, PPP1R3C, ANKZF1, TMEM71, ENO2, DPYSL4, FCAR
